Gene lists read by software from the paper's tables and supplementary files (Rummagene). Names were converted to human gene symbols, whatever the organism studied; row order is not kept.

Genes (39): GPRIN2, LENG9, CERCAM, CELA3B, NR1H4, DUSP5, BNIP5, CEACAM5, CHRM5, MTSS1, HEG1, CDHR2, PPCS, DACT1, VNN2, AHNAK2, VNN1, HOXC4, MMP1, CTSE, ACP5, CEACAM6, PDGFA, ZNF462, SQOR, KCTD15, CDKN1A, MYOM1, RASSF10, FER1L6, CYP3A7, TLR1, TMEM176A, SYT13, TMEM176B, IGFBP7, PBX1, KIRREL1, RTP4
Column: pone.0189582.s002.docx-0-GENE_SYMBOL
Caption: 67 being downregulated, as determined according to their log2FC and FDR values (S1 and **S2**)  Up-regulated genes.(DOCX)  Click here for additional data file

Genes (37): CLMP, FBLN5, ZNF695, BRCA1, ARC, TTC6, CIMIP1, CELA3A, ZIC4, GINS4, KLRC3, PPCS, FGL1, PSMB11, ARHGAP11A, RBL1, CRPPA, RAPGEF6, LAMA2, TMEM165, FANCD2, NTRK3, MEGF11, EVA1A, MYL9, TLR4, CD19, RGN, HEATR1, HS1BP3, RBFOX3, TIE1, EXOC3L2, STMN2, TMEM37, LY6D, BLVRA
Column: pone.0189582.s001.docx-0-GENE_SYMBOL
Caption: upregulated and 67 being downregulated, as determined according to their log2FC and FDR values (**S1**)  Down-regulated bevacizumab-resistant genes.(DOCX)  Click here for additional data file

Paper: PMC5771567
